Paper: PMC12744290
Gene lists read by software from the paper's tables and supplementary files (Rummagene). Names were converted to human gene symbols, whatever the organism studied; row order is not kept.

Column: main.nxml-Table_1-Gene_symbol
Genes (7): CA9, CCL18, ERBB2, IGF2, MMP12, PPP1R14D, SGK2
